Source: Rummagene, which extracts columns of genes from supplementary tables. Genes are given as human symbols even where the study used another organism, and not in the table's order.

Genes (300): A1BG A2M AAMP ABCC4 ABHD12 ABHD6 ACTN1 ACTN2 ACTN4 ADAMTS18 ADRA2A ADRA2B ADRA2C AHSG AKT1 ALB ALDOA ALOX12 ANXA5 APBB1IP APLP2 APOA1 APOE APOH APOOL APP ARRB1 ARRB2 BCAR1 BLK BRPF3 C1QTNF1 CALM1 CALU CAP1 CD109 CD36 CD63 CD9 CDC37L1 CDC42 CEACAM1 CELA2A CFD CFL1 CHID1 CLEC1B CLEC3B CLU COL1A1 COL1A2 CRK CSK CSNK2A1 CTSW CYB5R1 CYRIB DAGLA DAGLB DGKA DGKB DGKD DGKE DGKG DGKH DGKI DGKK DGKQ DGKZ DMTN ECM1 EGF ELK1 ENDOD1 F11R F13A1 F2 F2R F2RL2 F2RL3 F5 F8 FAM3C FCER1G FERMT3 FGA FGB FGG FLNA FN1 FOS FYN GAS6 GNA11 GNA12 GNA13 GNA14 GNA15 GNAI1 GNAI2 GNAI3 GNAQ GNAT3 GNB1 GNB2 GNB3 GNB4 GNB5 GNG10 GNG11 GNG12 GNG13 GNG2 GNG3 GNG4 GNG5 GNG7 GNG8 GNGT1 GNGT2 GP1BA GP1BB GP5 GP6 GP9 GRB2 GTPBP2 HABP4 HGF HRAS HRG HSPA5 IGF1 IGF2 ISLR ITGA2B ITGB1 ITGB3 ITIH3 ITIH4 ITPR1 ITPR2 ITPR3 JAK1 JUN KNG1 LAMP2 LAT LCK LCP2 LEFTY2 LGALS3BP LHFPL2 LY6G6F LYN MAGED2 MANF MAP2K1 MAP2K4 MAP3K1 MAPK1 MAPK14 MAPK3 MAPK8 MGLL MMRN1 MPIG6B MPL NHLRC2 NOS3 OLA1 ORM1 ORM2 P2RY1 P2RY12 PCDH7 PCYOX1L PDGFA PDGFB PDGFRA PDPK1 PDPN PECAM1 PF4 PFN1 PHACTR2 PIK3CA PIK3CB PIK3CG PIK3R1 PIK3R2 PIK3R3 PIK3R5 PIK3R6 PLA2G4A PLCB1 PLCG1 PLCG2 PLEK PLG PPBP PPIA PRKCA PRKCB PRKCD PRKCE PRKCG PRKCH PRKCQ PRKCZ PRKG1 PROS1 PSAP PTGS1 PTK2 PTPN1 PTPN11 PTPN6 QSOX1 RAB27B RAC1 RAC2 RAF1 RAP1A RAP1B RAPGEF3 RAPGEF4 RARRES2 RASA1 RASGRP1 RASGRP2 RHOA RHOB RHOG SCCPDH SCG3 SELENOP SELP SERPINA1 SERPINA3 SERPINA4 SERPINE1 SERPINE2 SERPINF2 SERPING1 SH2B3 SHC1 SOD1 SOS1 SPARC SPP2 SRC SRF SRGN STAT1 STAT3 STAT5A STX4 STXBP2 STXBP3 SYK SYTL4 TAGLN2 TBXA2R TBXAS1 TEC TEX264 TF TGFB1 TGFB2 TGFB3 THBD THBS1 THPO TIMP1 TIMP3 TLN1 TLR4 TMSB4X TMX3 TOR4A TRPC3 TRPC6 TRPC7 TTN TUBA4A TXK UBASH3B VAV1 VAV2 VAV3 VCL VEGFA VEGFB VEGFC VEGFD VTI1B VWF WDR1 YWHAZ
Column: DataSheet1.xlsx-Sheet1-Sheet_1_List_of_300_platelets-related_genes

Genes (223): A2M AAMP ABCC4 ABHD6 ACTN1 ACTN2 ACTN4 ADRA2A ADRA2C AKT1 ALB ALDOA ANXA5 APBB1IP APLP2 APOA1 APOE APOOL APP ARRB1 ARRB2 BLK C1QTNF1 CALM1 CALU CAP1 CD36 CD63 CD9 CDC37L1 CDC42 CEACAM1 CFD CFL1 COL1A1 COL1A2 CRK CSK CSNK2A1 CTSW CYB5R1 DAGLA DGKA DGKB DGKD DGKE DGKG DGKH DGKQ DGKZ ECM1 ELK1 F11R F13A1 F2R F2RL2 F2RL3 F5 F8 FAM3C FCER1G FGA FLNA FN1 FOS FYN GAS6 GNA11 GNA12 GNA13 GNA14 GNA15 GNAI1 GNAI2 GNAI3 GNAQ GNB1 GNB2 GNB3 GNB5 GNG11 GNG12 GNG3 GNG5 GNG7 GP9 GRB2 GTPBP2 HABP4 HGF HRAS HSPA5 IGF1 ISLR ITGB1 ITGB3 ITIH4 ITPR1 ITPR2 ITPR3 JAK1 JUN LAMP2 LAT LCK LCP2 LGALS3BP LHFPL2 LYN MAGED2 MAP2K1 MAP2K4 MAPK1 MAPK14 MAPK3 MAPK8 MGLL MMRN1 MPL NHLRC2 NOS3 ORM1 P2RY1 PCDH7 PDGFA PDGFB PDGFRA PDPK1 PDPN PECAM1 PFN1 PHACTR2 PIK3CA PIK3CB PIK3CG PIK3R1 PIK3R2 PIK3R5 PLA2G4A PLCB1 PLCG1 PLCG2 PLEK PPIA PRKCA PRKCD PRKCG PRKCH PRKCQ PRKCZ PROS1 PSAP PTGS1 PTK2 PTPN1 PTPN11 PTPN6 QSOX1 RAC1 RAC2 RAF1 RAP1A RAP1B RAPGEF3 RAPGEF4 RARRES2 RASA1 RASGRP1 RASGRP2 RHOA RHOB RHOG SCG3 SELP SERPINA1 SERPINA3 SERPINA4 SERPINE1 SERPINE2 SERPINF2 SERPING1 SHC1 SOD1 SOS1 SPARC SRC SRF SRGN STAT1 STAT3 STAT5A STX4 STXBP2 STXBP3 SYK TAGLN2 TBXA2R TBXAS1 TEX264 TF TGFB2 TGFB3 THBD THBS1 TIMP1 TIMP3 TLN1 TLR4 TMSB4X TRPC6 TTN TUBA4A VAV1 VAV2 VAV3 VCL VEGFA VEGFB VEGFC VTI1B VWF WDR1 YWHAZ
Column: DataSheet1.xlsx-Sheet_2-Sheet_2_Univariate_Cox_regression_analysis_of_platelets-related_genes

Genes (1375): A2ML1 AADACL3 AADACL4 AARD ABCA6 ABCA8 ABCA9 ABCB5 ABCC12 ABCC9 ABI3BP ACCSL ACSM2A ACSM2B ACSS3 ACTA1 ACTA2 ACTC1 ACTG2 ACTN2 ADAM18 ADAM21 ADAM33 ADAM7 ADAMTS1 ADAMTS16 ADAMTS18 ADAMTS3 ADAMTS8 ADAMTSL3 ADCY2 ADCY5 ADCYAP1 ADCYAP1R1 ADGRB3 ADGRD1 ADGRV1 ADH1B ADIPOQ ADRB3 AFM AFP AGT AGTR1 AGTR2 AGXT2 AHNAK2 AHSG AICDA AKAIN1 AKAP12 AKAP14 AKAP6 AKR1D1 AKT3 ALAS2 ALB ALDH1A2 ALLC ALX3 AMBP AMER2 AMHR2 AMOTL1 AMPH ANGPTL1 ANGPTL2 ANGPTL7 ANHX ANK2 ANKRD1 ANKRD33 ANKS1B ANTXR1 ANXA8 ANXA8L1 AOC3 AOX1 AP3B2 APBB1 APCDD1L APOA1 APOA2 APOA4 APOA5 APOB APOC3 APOD APOH AQP10 AR ARHGAP20 ARHGEF25 ARHGEF26 ARPP21 ART4 ASB10 ASB2 ASB5 ASCL1 ASCL2 ASPN ASTL ASZ1 ATP13A5 ATP1A2 ATP2B3 ATP2B4 ATP4A AVP AVPR1A AVPR2 AXIN2 B3GNT6 BARHL2 BARX1 BCHE BEND6 BHMT2 BICC1 BIRC7 BMP3 BMPER BNC2 BOC BPIFA1 BPIFA3 BPIFB2 BPIFB4 BPIFB6 BRDT BRINP2 C10orf120 C10orf53 C10orf71 C11orf87 C11orf96 C14orf132 C14orf180 C17orf78 C19orf84 C1QL4 C1QTNF7 C1orf94 C3orf22 C3orf70 C4orf17 C4orf51 C6orf118 C7 C7orf33 C8B C8orf88 CA10 CA6 CA9 CACNA1B CACNA1C CACNA1G CACNA1H CACNA2D1 CACNG6 CACNG7 CADM2 CADM3 CALB1 CALD1 CALN1 CAND2 CAP2 CARTPT CASP5 CASQ1 CASQ2 CAV1 CAV2 CAVIN1 CBLN1 CBLN4 CCDC136 CCDC177 CCDC196 CCDC27 CCDC63 CCDC8 CCDC80 CCDC85A CCIN CCKAR CCL16 CCN1 CCN4 CCN5 CCNA1 CD109 CD22 CD300E CD300LG CD36 CDH10 CDH11 CDH18 CDH19 CDH22 CDH6 CDH9 CDHR1 CDKL2 CDO1 CDON CDX1 CECR2 CEL CELA3A CER1 CERS1 CES3 CFAP299 CFAP74 CFAP90 CFC1 CFHR3 CFL2 CGB5 CGB8 CHAT CHODL CHP2 CHRD CHRDL1 CHRDL2 CHRM2 CHRNA3 CHRNB3 CHST13 CIDEA CIDEC CILP CILP2 CIMAP3 CITED1 CLCA4 CLDN15 CLDN19 CLDN6 CLDN8 CLEC17A CLEC3A CLGN CLIP3 CLMP CLVS2 CLXN CMA1 CMTM5 CMYA5 CNDP1 CNGA3 CNKSR2 CNN1 CNTN1 CNTN2 CNTN3 CNTNAP1 CNTNAP4 COL10A1 COL12A1 COL14A1 COL21A1 COL24A1 COL26A1 COL2A1 COL3A1 COL4A6 COL6A3 COL7A1 COL8A1 COMP CORO2B COX6A2 COX7B2 COX8C CPA1 CPA4 CPE CPEB1 CPED1 CPN1 CPNE7 CPS1 CPXM2 CPZ CR2 CREB3L3 CRH CRHR1 CRIPTO CRLF1 CRNN CRP CRTAC1 CRYAB CRYGB CRYGD CSDC2 CSF3 CSMD1 CSPG4 CSRP1 CST2 CST6 CT45A1 CTCFL CTNNA3 CTNND2 CTRB1 CTRB2 CTSG CXCL6 CYLC2 CYP11B1 CYP1A1 CYP1B1 CYP24A1 CYP27C1 CYP2B6 CYP7B1 CYS1 CYTL1 DAB1 DACT3 DAPL1 DBX2 DCAF12L1 DCAF4L2 DCAF8L1 DCLK2 DCX DDR2 DDX25 DDX4 DEFA4 DES DGKB DGKI DGKK DIXDC1 DKK2 DKK4 DLC1 DLGAP2 DLK1 DLX1 DLX2 DMD DNAJB5 DNER DPEP1 DPP10 DPP6 DPRX DPY19L2 DPYS DPYSL3 DPYSL5 DRC11 DRP2 DSCAM DSEL DTNA DUSP9 DUXA DYNC1I1 EBF2 ECRG4 EDNRA EEF1A2 EFCAB3 EFEMP1 EFNB3 ELAVL2 ELN ELOVL2 ELSPBP1 EMILIN3 EML1 EN1 ENOX1 EPHA3 EPHA5 EPHA6 EPHA7 EPHA8 ERVV-2 ESX1 EZHIP F2 F2RL3 F7 FABP12 FABP4 FAM110B FAM124A FAM133A FAM180A FAM181A FAM181B FAM228A FAM43B FAM90A20 FAM9B FAM9C FAP FAT3 FAT4 FAXC FBN1 FBN3 FBXL22 FBXL7 FBXO32 FCAMR FCAR FCER2 FCRL1 FDCSP FERMT2 FGA FGB FGF10 FGF2 FGF3 FGF5 FGF7 FGG FGL1 FHL1 FHL5 FILIP1 FLNA FLNC FLRT1 FMN2 FN1 FNDC1 FOLR3 FOSB FOXF1 FOXG1 FOXI3 FOXN4 FOXP2 FRMD7 FRRS1L FSHR FSTL1 FTCD FXYD2 FXYD6 G6PC1 GABBR2 GABRA5 GABRG1 GABRG2 GAD2 GADL1 GAGE1 GAL3ST3 GALNT13 GALNT15 GALNT16 GALNT9 GALP GALR1 GAP43 GAS1 GBX1 GCG GDF10 GDF5 GDF6 GEM GFAP GFPT2 GFRA1 GFRA4 GGT6 GHR GHSR GJC1 GKN1 GLI3 GLP2R GLRB GLYAT GNAO1 GOT1L1 GPA33 GPC6 GPIHBP1 GPM6A GPR148 GPR15LG GPR17 GPR26 GPR27 GPR32 GPR50 GPR78 GPR87 GPR88 GREB1 GREM1 GRIA1 GRIA2 GRIK3 GRIK5 GRIN2A GRP GRPR GSG1 GTF2A1L GTSF1 GUCY1A1 GUCY1A2 GXYLT2 H2BW1 HAND1 HAND2 HAS1 HAVCR1 HBB HEYL HIF3A HLF HMCN1 HMX1 HOXA9 HP HPN HPSE2 HPX HRH3 HS6ST3 HSD11B1 HSD3B1 HSD3B2 HSPB2 HSPB3 HSPB6 HSPB7 HSPB8 HTR1E HTR2A HTR3D IDO1 IGF1 IGF2BP1 IGFBP1 IGFBP4 IGFN1 IGSF10 IGSF11 IL11 IL1A IL31RA IL6 INA INHA INMT INSYN1 IQCJ-SCHIP1 IQSEC3 IRAG1 IRX1 IRX4 IRX6 ISLR ISLR2 ISM1 ITGA11 ITGA5 ITGA7 ITGA8 ITGA9 ITGBL1 ITIH1 ITIH2 ITIH3 ITLN2 IVL JAM3 JPH2 JPH3 KANK2 KCNA1 KCNA4 KCNA5 KCNA7 KCNB1 KCNC2 KCND2 KCNE4 KCNH5 KCNJ8 KCNK2 KCNK3 KCNMA1 KCNMB1 KCNQ1 KCNS1 KCTD8 KERA KHDC1L KIAA0408 KIF1A KIF5C KIRREL1 KIRREL3 KLF17 KLHL30 KLHL38 KLHL4 KLHL41 KLK4 KLK5 KRABD1 KRT13 KRT2 KRT24 KRT31 KRT4 KRT40 KRT5 KRT6C KRT78 KRT81 KRTAP1-5 KRTAP2-3 KRTAP3-1 KRTDAP L1CAM LACTBL1 LAIR2 LAMA2 LAMA4 LAMP5 LAYN LBP LCN15 LCT LDB3 LDOC1 LEFTY1 LEFTY2 LGALS12 LGALS14 LGALS7B LGI1 LGI4 LGR6 LHCGR LHX3 LHX9 LIMS2 LIN28B LMNTD1 LMO1 LMOD1 LMX1A LONRF2 LOX LOXL4 LRAT LRCH2 LRP1B LRP2 LRRC10B LRRC17 LRRC38 LRRC3B LRRC4B LRRC4C LRRC53 LRRC55 LRRC72 LRRN1 LRRTM1 LTBP1 LVRN LY6D LY6G6F LY6K LYPD1 LYVE1 MAB21L1 MAB21L2 MAEL MAGEA1 MAGEB1 MAGEC1 MAGEC2 MAGEC3 MAGEE2 MAGEL2 MAGI2 MAMDC2 MAP1A MAP1B MAP6 MAPK10 MAPK4 MAS1L MASP1 MATN3 MBL2 MC2R MC5R MCCD1 MCEMP1 MDGA2 MEDAG MEI4 MEOX2 METTL24 MFAP4 MFAP5 MGARP MGAT4C MGAT4D MGP MLN MLNR MMD2 MMP1 MMP16 MMP19 MMP2 MMP3 MMP8 MMRN1 MN1 MOGAT1 MORN3 MORN5 MOXD1 MPDZ MRAP MRGPRF MRGPRX3 MROH5 MS4A1 MS4A10 MS4A3 MS4A5 MSRB3 MTUS2 MUC21 MXRA8 MYADML2 MYB MYF6 MYH1 MYH10 MYH11 MYH6 MYL3 MYL7 MYL9 MYLK MYO18B MYO3A MYOC MYOCD MYOM1 MYT1L NAA11 NACAD NALCN NANOS2 NAP1L2 NAP1L3 NAT2 NAV3 NBEA NCAM1 NCAM2 NDN NECAB1 NECAB2 NEFH NEFL NEFM NEGR1 NEXMIF NEXN NFASC NGB NGF NGFR NHSL2 NIBAN1 NKAIN4 NKAPL NKX2-1 NKX2-5 NKX3-2 NKX6-1 NLGN1 NLGN4X NLGN4Y NLRP10 NLRP6 NLRP8 NMBR NOBOX NOG NOS1 NOS2 NOTO NOTUM NOX1 NPAP1 NPAS3 NPAS4 NPFFR2 NPPB NPR3 NPTX1 NPTX2 NPTXR NPY NPY1R NPY2R NR1H4 NR4A3 NRG3 NRK NRP2 NRSN1 NRXN1 NRXN2 NRXN3 NSG2 NT5C1A NTF4 NTM NTN1 NTN3 NTNG1 NTRK3 NUDT10 NUDT11 NUPR2 NWD2 NXPE2 NXPH2 OBP2B OCM2 ODAD2 ODAM OGN OLFM3 OLFML2B OLIG2 OLIG3 OMD ONECUT1 OPALIN OPRM1 OPTC OR2C3 OR2H1 OR3A1 OR52K2 OR52N2 OR8A1 OR8G5 OR9A4 OTC OTOG OTOR OTUD6A OTX2 P4HA3 PABPC4L PABPC5 PADI6 PAEP PAGE2B PAGE4 PAH PALLD PALM PALM2AKAP2 PANX2 PAPPA2 PAQR9 PASD1 PAX3 PCDH10 PCDH11Y PCDH7 PCDH9 PCDHA1 PCDHA10 PCDHA11 PCDHA12 PCDHA13 PCDHB3 PCDHB5 PCDHGA3 PCDHGB6 PCOLCE2 PCSK1 PCSK1N PCYT1B PDE1A PDE1B PDE7B PDGFRL PDLIM3 PDZD4 PDZRN3 PDZRN4 PEG10 PEG3 PENK PGA5 PGM5 PGR PHACTR3 PHLDB2 PHOX2A PHOX2B PI15 PI16 PIP PIWIL3 PKLR PLA2G2C PLA2G3 PLA2G5 PLAAT5 PLCXD3 PLG PLIN1 PLIN4 PLN PLP1 PLPP7 PLPPR3 PLPPR4 PLPPR5 PLXDC2 PLXNA4 PMP2 PNCK PNMA3 PNMA5 PNMA8A PNPLA5 PODN POPDC1 POPDC2 POU3F3 POU4F1 POU4F2 PPBP PPP1R12B PPP1R14A PPP1R1A PPP1R1B PPP3R2 PPY PRAC1 PRDM13 PRDM9 PRELP PRG3 PRG4 PRICKLE1 PRICKLE2 PRIMA1 PRKAA2 PRKD1 PRKG1 PRL PRLHR PRND PROK1 PROKR2 PROX1 PRSS50 PRSS56 PRUNE2 PSD PSG1 PSG4 PSG5 PSG7 PSG9 PTCHD1 PTCHD3 PTGER3 PTGFR PTGIS PTPN5 PTPRN PTPRO PTX3 PURG PYGM PYGO1 PYY RAB23 RAB3B RAB9B RADIL RASGEF1C RASSF8 RAX RBFOX3 RBM24 RBMS3 RBMXL3 RBP4 RBPMS2 RCAN2 RD3L REEP1 REEP2 REG3G RELN RERG RETN RFPL4B RGMA RGS13 RGS4 RGS7BP RGS8 RGSL1 RHCG RHOXF2 RIMS1 RIMS2 RIMS4 RIPPLY2 RIT2 RND2 RNF150 RNF17 RNF180 ROR2 ROS1 RPRM RSPO1 RSPO3 RTL1 RTL3 RTL5 RUNDC3A RXFP2 RXRG RYR3 S100A12 SALL2 SALL3 SBSN SCARF2 SCG2 SCGB1A1 SCGB2A2 SCGB3A1 SCGN SCHIP1 SCN10A SCN11A SCN2B SCN3B SCN5A SCN7A SCRG1 SCTR SCUBE2 SELE SELENOV SEMG1 SEMG2 SERPINA1 SERPINA10 SERPINA2 SERPINA9 SERPINB13 SERPINB2 SERPINE1 SERTM1 SERTM2 SEZ6L SFRP1 SFRP2 SFRP4 SFTPB SFTPD SGCA SGCD SGCG SHC4 SHISA9 SHISAL1 SLC10A4 SLC13A5 SLC17A2 SLC17A8 SLC18A3 SLC1A6 SLC22A17 SLC22A8 SLC22A9 SLC24A5 SLC2A14 SLC2A2 SLC2A4 SLC2A7 SLC30A8 SLC35D3 SLC35F1 SLC5A7 SLC6A5 SLC7A10 SLC7A13 SLC7A14 SLC7A2 SLC7A3 SLC8A2 SLCO1A2 SLCO4C1 SLCO6A1 SLIT2 SLIT3 SLITRK1 SLITRK2 SLITRK3 SLITRK4 SMLR1 SMOC2 SMPX SMTNL2 SMYD1 SNAP25 SNCAIP SNORC SNTG1 SOAT2 SOHLH1 SOHLH2 SORBS1 SORCS1 SORCS2 SOX11 SP5 SP9 SPAG11A SPAG6 SPARCL1 SPATA31C2 SPATA31E1 SPATA31F3 SPATA4 SPATS1 SPEG SPHKAP SPIB SPINK4 SPINK7 SPMAP2L SPOCK1 SPOCK3 SPON1 SPSB4 SPX SRRM4 SSC5D SST SSX1 SSX5 ST6GALNAC5 ST8SIA3 STAC2 STAP1 STK32A STMN2 STMND1 STON1 STON1-GTF2A1L STRA8 STUM STXBP5L SULF1 SULT1C4 SULT2A1 SULT2B1 SUPT20HL1 SUPT20HL2 SUSD5 SV2C SVEP1 SVIL SVOPL SYCE1 SYCP1 SYN3 SYNC SYNM SYNPO2 SYPL2 SYT14 SYT16 SYT3 SYT4 SYT6 SYT9 TAC1 TAC3 TACR2 TAF7L TAFA4 TAGLN TBX15 TBX22 TBX4 TBXT TCEAL5 TCEAL6 TCEAL7 TCF23 TCL1A TDRD12 TDRD9 TDRP TENM3 TENT5B TEX36 TF TFPI2 TGFB1I1 TGFB2 TGFB3 TGM6 THBS1 THBS2 THBS4 THPO THSD7A THSD7B TIMP2 TIMP3 TKTL1 TLR10 TMEFF1 TMEM100 TMEM179 TMEM207 TMEM212 TMEM235 TMEM252 TMEM35A TMEM59L TMOD1 TMPRSS11B TNC TNMD TNN TNS1 TOPAZ1 TPH1 TPH2 TPM2 TPO TPTE TRARG1 TRIM71 TRIML1 TRIML2 TRO TRPC4 TSHB TSHZ3 TSPAN19 TSPAN2 TTR TUB TUBB4A TWIST2 TXNDC2 UCHL1 UCMA UCN2 UCN3 UGT1A8 UGT2B10 UGT2B11 UGT2B4 UGT3A1 UNC13C UNC45B UPK1B UPK2 UPK3B UTS2 VCAN VCX VCX3A VCX3B VGLL1 VGLL2 VGLL3 VIP VIPR2 VPREB3 VSNL1 VSTM2B VSTM2L VSTM4 VTN VWA5B1 VWC2 VXN WASF3 WDR17 WFIKKN2 WNK3 WNT7A WNT9A WSCD2 XIRP1 XIRP2 XKR5 XKR7 ZBBX ZBTB16 ZCCHC12 ZCCHC24 ZDHHC22 ZEB1 ZFHX4 ZFPM2 ZFR2 ZIC1 ZIC2 ZIC4 ZIC5 ZIM2 ZNF114 ZNF229 ZNF385D ZNF423 ZNF474 ZNF492 ZNF521 ZNF541 ZNF667 ZNF676 ZNF727 ZNF728 ZNF729 ZNF804B ZNF98 ZP2 ZPBP ZPLD1 ZSCAN1 ZSCAN10 ZSWIM2
Column: DataSheet1.xlsx-Sheet_5-Sheet_5_Differentially_expressed_genes_between_high-risk_and_low-risk_groups

Genes (10): ANXA5 APOA1 DGKB DGKQ F5 GNG11 PCDH7 PTPN6 SERPINE1 TF
Column: DataSheet1.xlsx-Sheet6-Sheet_6_Real-time_quantitative_PCR_primer_sequences_used_in_this_study

Genes (6): APOA1 DGKB DGKQ GAPDH GNG11 PTPN6
Column: DataSheet1.xlsx-Sheet7-Unnamed_6

Genes (6): ANXA5 F5 GAPDH PCDH7 SERPINE1 TF
Column: DataSheet1.xlsx-Sheet8-Unnamed_6

Paper: PMC11599260
